Paper: PMC13694725
Source: Rummagene, which extracts columns of genes from supplementary tables. Genes are given as human symbols even where the study used another organism, and not in the table's order.

Column: v1.xml-Table_2-Gene
Genes (7): IL6 CXCL8 IL18 PYCARD CASP1 NLRP3 HPRT1
